Source: Rummagene, which extracts columns of genes from supplementary tables. Genes are given as human symbols even where the study used another organism, and not in the table's order.

Genes (1311): ZBTB7A, ASH1L, HCFC2, FDPS, MRTO4, BIRC6, PDCD4, SAP30BP, KIF20B, BCL7B, FAR1, CDC123, RNF20, NSD2, MRPS7, ZNF609, PFDN2, ZNF292, GABPA, RPL14, MTA3, MBNL1, WASHC5, PMS1, WDHD1, MICU2, IFT56, NPM1, THOC3, RFT1, SNW1, CWF19L2, PIGU, DDX52, ZNF445, ZNF687, FBL, RIOK2, MRPS24, RPL27, NOP58, ZHX2, AHDC1, STX5, STAT1, RSBN1, MKI67, ZNF322, MON2, DDX31, ARL15, ZNF518A, PDS5A, FBH1, BACC1, WIZ, RBM28, TBX1, BBX, MRPS9, AP4S1, PTBP1, EIF2A, DNAJC17, RPL30, CLPTM1L, TMT1A, CTR9, SECISBP2, SYNRG, SMARCD1, SENP5, AMFR, RAB4A, HEATR1, POGZ, EXOC3, N4BP2L2, CFDP1, FAM50A, FADS2, RAB14, EPC1, ERP44, ZBTB9, MCRS1, MRPS10, PDXDC1, SLF2, CCAR2, RPS6KA2, SAMD1, ACTL6B, WDR3, CORO7, SYAP1, BCAS2, GTF3C1, IPO7, CMAS, RIF1, UBR5, PAK1IP1, ICMT, NDUFS8, HNRNPA3, PES1, PIP4K2B, AP1G2, RRP7A, CSNK2B, SCAF8, GTSE1, KIF4A, PKN1, GTF2F2, ZGRF1, CCT8, ISY1, ATP2A3, VIRMA, HEXIM1, WDFY3, NIFK, SNRPD2, UCHL3, TMEM223, KLC2, TM9SF3, EIF3J, ATP8A1, MTBP, KDM3B, WAPL, DHX38, NAT10, ZNF711, REV1, HNRNPF, MSTO1, PHF8, KNOP1, FAM76A, PHF2, UBTF, RPL7A, TAF9B, POLR1C, LAS1L, VBP1, CDCA8, PRPF3, SUPT16H, CSNK2A2, USP8, SRSF4, USP11, DONSON, ZNF324, NOP9, OTUD3, NIPBL, ANGEL2, RRP36, STEEP1, CSNK1G1, ZNF830, RACGAP1, PRP4K, OSTC, PABPC1L2A, RPL10A, NOC3L, WBP11, WDR12, KHDC4, CBX4, SLC25A11, PSIP1, RPL21, MCPH1, STAU2, GLE1, ZNF76, ARL1, DDX50, MYBBP1A, ZSCAN25, DYNLL1, ZNF207, ZMAT2, ZNF516, CEBPZ, SMARCA5, RCOR1, CPSF2, BRAP, RBL1, PLK1, XPC, GAR1, ABCF1, PACS1, ATP5MF, PDS5B, PBRM1, LAP3, BAP1, TCEAL4, PDCL, CBX5, CBR4, JPT1, NUP50, FBLL1, DKC1, EIF3M, AASDH, SUGP1, TMEM214, SLC3A2, KDM6A, SNCB, AHNAK, KMT2A, ZNF746, POP4, SCP2, PPARGC1B, HDAC8, POLR3F, PPP1CC, GOLGB1, DDX27, AMOT, AACS, NUFIP1, POGK, ESS2, NUMA1, RPL34, TMPO, RNPC3, ELF1, CCNT1, MBD2, MID2, NUP43, ZNF622, OBI1, RAB9A, AAGAB, KDM1A, PPIL4, AP3S1, PPP6R2, PARP1, RAD51AP1, CEP97, DDX21, RFC2, ALKBH3, SNRNP200, SERBP1, FIP1L1, PIP5K1A, NUP85, ACAT2, LIN54, DDX56, ZNF512B, TAGLN2, ENSA, ZNF24, HP1BP3, RBBP4, ZNF503, BCOR, NDC80, CHD5, EIF2S2, EIF1AX, TOMM22, RBM19, ORC1, CRAMP1, BRCA2, RRP1, AKT3, SHPRH, PDAP1, LSG1, RBBP7, RNF2, SEPTIN9, PUF60, NOC2L, EMC7, COX11, SMOC1, ICE2, NCOR1, SNRPB, DPF1, KDM5A, EME1, ZEB2, UBXN7, AVEN, TAF3, MIS18A, RANBP2, PIH1D1, HCFC1, SNU13, SUPT4H1, POLR1E, EXOSC10, PIGO, CCDC137, AK6, SMG8, SESTD1, SKA1, ATF2, DDX20, URB1, TET3, PPAN, DNAJC6, SKA3, RANGAP1, RPS15, WDR75, DEPDC7, HJURP, PIN1, ING3, L3MBTL2, CALD1, SPNS1, MYO6, GTF2H4, EIF4G2, XAB2, CENPC, SOS2, MPHOSPH8, L3MBTL3, DIAPH3, DYRK1A, NOP14, PEX5, MTR, SRSF9, BAZ1B, PDCD5, NPAT, UCHL5, ELAC2, CHD6, PHF20L1, PAPOLG, FHL1, TARBP2, INTS1, ATRIP, PHF12, TTL, KLC4, VPS4A, XIAP, KPNA4, SNRPD1, ZNF638, SRPK1, DGKZ, SH3BP4, ZMYM2, MCM9, ARF1, AP2S1, NKTR, AP3D1, RPS13, KPNA3, CHD8, ZNF644, RPL6, HASPIN, MGA, BRD9, CAMSAP1, TASOR2, DHX9, NUFIP2, TBCK, HBS1L, NEK1, TANGO6, SLC19A1, RBM10, USP37, MEN1, TSHZ1, GPKOW, CKAP4, SCAF11, SRSF7, GPX4, SGF29, ATAD2, DDX5, USP4, UTP20, CASP8AP2, DDX18, DNAJC9, SMARCC1, YY1AP1, EHMT2, ZKSCAN1, ZNF92, CNDP2, MLLT1, ANP32B, ESCO2, RPL12, UBE2D3, OTUD7B, RPL7, DSG2, DBF4, PHF3, TCERG1L, ZC3H8, CDC5L, TBL3, ARMCX3, ZNF8, ARFGEF1, RRP15, RAB11FIP2, CHD3, DPF2, GMEB2, EP400, RPS6KB1, ELP1, GLRX3, TNPO1, ZFHX4, ZNHIT6, SET, USP42, SPATA2, DNAJC13, RBM17, ACSL4, BCL11A, KYAT3, ZNF205, FANCI, USP22, GPHRA, NKRF, PAK2, DDX42, NSD3, IPMK, BCLAF1, ADAR, JUN, MORC4, ORC4, ARID2, MIDEAS, ZNF157, RESF1, UTP14C, SNRPE, SFXN4, SIX4, AHCY, SNAP29, TDRD7, LTV1, NR6A1, ZNF804A, AATF, CLNS1A, CCDC174, BRD3, MBTD1, CENPT, CHD9, HAUS3, CETN2, DDX24, ETF1, SUPT7L, ADNP, CLK2, TRIM24, ZNF318, PAXIP1, TTF1, BRD7, TOX4, MED17, TFDP1, SLU7, RBM42, LENG8, KDM2A, NUDCD1, NASP, RAB33B, ARPC2, MCU, QKI, ZMYM4, RPA3, KIF20A, KDM4B, RBM5, STRAP, NARS1, BCCIP, POP1, PIAS4, DOCK4, TSHZ3, PRC1, G3BP1, IK, CHD4, TBC1D17, MAPKAPK2, GTF3C5, CHD7, MBD3, CCNB1, TNRC6A, CDK12, AP3M1, PINX1, STAMBP, REXO4, RTCA, SMN1, DOCK6, BRD2, CSNK2A1, KPNA6, YY1, HMCES, MAPKAP1, RPS15A, CENPF, SMTN, KRR1, RNASEL, TRIM28, CHERP, WDR6, TECR, ZC3H13, RNF169, GTF3C3, TP53BP1, FASTKD2, MEF2D, WDR89, RAI1, ATF3, CDC73, DIDO1, API5, BRD4, NELFE, HOMEZ, CLK1, RNMT, RECQL, ZC3H6, ATAD5, RBBP5, RAD18, STIM1, GLYR1, PHC2, HERC2, BMP2K, TLK1, WDR41, TRPS1, USP15, CDC16, ANKRD11, EDC3, AKAP13, TTC14, TAF7, DHX35, HSPE1-MOB4, SRP14, UBN2, IPO11, ILKAP, RPA1, POLE2, IPO8, PNN, KHSRP, ERCC6, SPAG5, TMEM33, NMT1, TDP2, SRCAP, GRK2, SCAF1, SMNDC1, ERICH1, PPIL1, HAUS6, PRPF40A, BAG2, USP48, HEXIM2, WDR36, HDGFL2, TLK2, WDR26, NAP1L1, PTBP3, TSTD2, GLO1, CSTF3, PRDM16, PHF14, CNNM3, ARRB2, MRPS31, TWNK, LAMTOR1, FERMT2, ZBED4, ZFAND1, BCAS3, AP2M1, INTS14, SPDL1, ZNF227, BCKDK, NUSAP1, CHD1L, MSL3, RRP1B, SLX4IP, TADA1, HAUS8, PWP2, CENPH, MICALL2, LCOR, ATF7IP, RAB4B, NAP1L4, KDM5C, ECT2, SPTY2D1, SBNO2, BRD8, TTC9C, COPZ1, STMN1, DHX15, CMTR1, DCLRE1B, SMYD3, UBAP2, ZMYM1, GTF2I, U2SURP, MTFP1, TCERG1, GPATCH8, USP34, ZNF146, NCOA1, NUP42, TBX3, DDX10, GNAS, RPL4, DCAF12, SARNP, MYL12A, CALM1, RPAP3, XRCC4, TCOF1, NUCLEOLIN, PHF21A, CCDC71L, CBX2, ZNF280C, BOD1L1, WDR33, SMARCD2, GCLM, YEATS2, GTF2IRD1, PPP1R10, E2F6, GEMIN4, CCAR1, PGM2, GPATCH11, KAT6B, SRRM2, VGLL4, UBE2D4, USP36, TET1, NUP205, ZC3H7A, SENP6, BICRA, EMC4, TAMM41, UBA3, EIF5, LIN9, RBM12, SART1, RBBP8, SRP72, DHX16, NUDC, CSTF2T, RRM2, MDC1, CCNL2, E2F7, SF1, CFAP20, SNRPF, SETD2, C1QBP, ERAP1, TOPBP1, PSME3IP1, UBE4B, GMEB1, TASOR, WDR48, ZZZ3, CYP51A1, DNTTIP1, POLR2E, LCORL, PML, NSA2, MIA3, FER, STK38, CEP350, STAU1, ZNF112, RPS6KA5, WRNIP1, RFC1, SNRPD3, PPHLN1, NKAPD1, KIF23, RPS17, CABLES1, DDX23, PDK1, PALB2, DCUN1D5, KMT2E, NOL9, DDX17, ANP32E, SART3, THOC6, PPWD1, CENPP, SPART, NUDT5, UBE2D2, TTC4, POU2F1, PRR14, ZNF777, JUND, HNRNPA1, USP1, GIGYF2, COMMD3-BMI1, TCEA1, ABT1, SMARCA4, NSD1, MED13, FAM193A, SP9, HIRA, PLA2G4A, TMEM115, MIS18BP1, KIF4B, ERCC4, DNTTIP2, NAB1, DLX2, ZFC3H1, KIF18A, GATAD2B, CDC27, RPL24, HERC5, SUDS3, ZNF148, ABHD17B, TOP1, TAF4, SSRP1, CDT1, EEF1E1, PLPP6, GTF2E2, HDAC2, ASF1B, PPP6R3, GEMIN6, USP16, PQBP1, ARPIN, PPP2R2A, UIMC1, AKT2, BCORL1, COPB1, CENPU, RPS14, AFF4, HMGXB4, POLA1, NFRKB, UBE2O, PRPF38B, FOXP1, PHF23, SPAG7, CDCA5, ECD, SCMH1, RAB29, BPTF, RPS4X, SLC25A10, RNH1, HIRIP3, SAFB2, GATAD1, STRBP, CENPN, RBM34, RAVER1, SPATS2L, MCM2, MTA2, CBX1, HIVEP1, RPL15, UNC5C, TAX1BP1, SGPL1, MCM10, SDE2, PPP2R2D, DDX51, SIN3B, ZFHX3, SSR3, PPP1CB, PAF1, EZH2, PAPSS1, PREB, PSMG1, NACA, RSL1D1, CSDE1, FKBP7, PCM1, NUP153, PABPC1, RAB2A, ERCC3, MOB1B, SRP54, SGK3, KIF22, JARID2, RCOR3, RAB10, KPNA2, PAXBP1, GCAT, NT5DC2, EIF2B4, POLR2L, RRP12, BLTP3B, GTF2F1, PUS7, RPS9, SRSF6, ILF2, CRYBG3, SMARCC2, PNKP, BAZ1A, RPS19BP1, HIGD1A, WDR76, LIN37, PRPF18, TEX10, SF3B2, REPS1, SETDB1, PCGF6, DNMT3A, SENP7, KANSL3, RNF168, RPL23, EIF3K, KNL1, RING1, RMP64, ZC3H15, LANCL2, SGO1, CPSF3, RAB12, SRSF1, SYF2, ERI1, PHC3, DERL2, NDRG3, MED26, EDRF1, GABPB1, ERCC5, BAG6, LEO1, ERCC6L, LTN1, GEN1, TCF12, ARK2N, CDV3, PDCD11, CHEK1, RBM22, HNRNPK, SLC25A4, QTRT2, ZW10, SUPT6H, ZFP1, DVL2, MASTL, TSLIG2, NUP160, PTBP2, ABCF2, SAFB, GTF2B, SLC25A6, NUDT16L1, HTT, KDM3A, BMS1, SNRNP48, URB2, FLYWCH1, ZBTB10, GPATCH4, DIMT1, ETV3, OGT, SLC25A17, MUS81, TAF9, ACTL6A, KRI1, MT-CO2, SRPRA, ZNF286A, TAF6, MYO1B, ESF1, COPA, PSMG3, MAP3K4, MIB1, APTX, GPR180, SKP2, MAST2, UTP14A, FADS1, VCPIP1, CERS2, TXLNG, HMMR, RAB39A, MYO9A, SLX9, CBX3, PRR14L, MBD1, RIOK1, ASPH, TPRKB, COPS2, NUP133, ZNF362, CCDC146, MYSM1, PBK, HSPE1, CAPRIN1, TFAP4, NUP188, RPL9, WDR5, CLSPN, NOP10, RPS24, EIF4B, FRG1, IMP3, SELENOI, GSPT1, MAP1B, TAF6L, MAP7D3, TDRD3, ABCD3, APOOL, TENT4B, KPNB1, CHAMP1, IGBP1, LRRC59, ZNF48, RBM41, TPTE2, SDAD1, CWC27, RTF1, SRRM1, DSN1, DHX57, STT3A, STAG2, RXRA, INCENP, KBTBD7, ZC3H4, EIF3CL, RPL22, ANAPC16, NAA16, UBE2M, ARFGAP1, SMARCA1, EPS15L1, HDGF, PCNP, TRAIP, KAT5, EIF2AK2, PTCD3, STXBP4, ASXL2, RGPD5, NUP214, MED28, NOL7, SETD1B, ZMYM3, POLE, MTA1, UHRF1, NOP56, POLD3, WDCP, PDCD7, PPP1CA, LARP1B, PRDM2, NOS1AP, SF3B1, NOC4L, PRPF19, BLM, ARHGAP19, ATG4B, ZMYND8, C12orf43, MRPL44, ORC2, ARPC4, ZNF281, PRMT7, MAST3, AP3M2, TUBB6, MRPS14, PITX1, CDC45, ATG2B, SRFBP1, NFATC2IP, ICE1, CPSF4, RPS6, SH3GL1, PABPC1L, RECQL5, NARF, DCTN4, WDR70, LYAR, THRAP3, MSI1, MPHOSPH10, KMT2C, XRN2, ZNF391, RPRD2, ANLN, INF2, PKN2, ALG11, NCDN, SPEN, ZGPAT, TSR1, FTSJ3, GON4L, NOSIP, UNG, AURKB, ZRANB3, SHTN1, XPO1, ZNF770, CHAF1A, FSAF1, NUP107, ELOA, PIAS1, DNAJB4, TRO, KIF18B, MDN1, GNL2, EPC2, TRMT6, KDM2B, RAD51C, RLF, HNRNPUL1, LBR, PPP1R26, E2F8, SNCA, SBNO1, MTDH, CPNE3, COIL, RBM33, BACH1, EIF3L, PRKDC, KANSL1, ZNF106, MPP1, ESRRA, PABPN1, NUBP2, SENP3, ORC3, NOP2, NCBP1, NHP2, CACUL1, CC2D1A, UPF2, GTF2E1, SKIL, ELF2, SMARCD3, NOPCHAP1, PPP4R2, PSME3, UBAP2L, BARD1, CBX8, DNMT3B, NEDD8-MDP1, C18orf21, TTK, SON, TELO2, NOL10, MRPS27, MAT2B, USP7, RACK1, DRG1, CAPZA1, VRK1, GTF2A1, RPL13A, ATXN10, SP1, TGS1, SP2, ZRANB2, CCDC138, TRIP12, SGO2, TERF2IP, NCBP3, RPS8, GATAD2A, NACC1, ARID4B, CSTF2, TNRC18, ZNF354B, SUPT3H, ZNF518B, AGFG1, CDCA2, NDUFA6, MRPS35, EXOSC2, TPX2, DHX8, TADA3, CAAP1, NOA1, AP2A1, SUZ12, POLR1D, FAT3, PRRC2A, DNAJC16, DMAP1, RNF40, MAK16, NVL, MRPL43, ZNF423, CARM1, TTC3, PPIL2, BRCA1, PAK1, DDX54, BRCC3, DUS1L, CDYL, EXOSC9, RPS3A, SMARCAD1, MADD, UBXN4, DHX37, LARP7, XPOT, CUX1, PABPC4, UBN1, ARF4, SYMPK, DUS2, SF3B3, ZBTB33, MIER1, RBM25, RPP38, NOP16, PGAM5, TCF20
Column: NIHMS979612-supplement-8.xlsx-Tab_3_miniTurbo_nuclear_prote-Gene_Name

Genes (951): RNF2, RNPS1, AIMP1, CRYBG3, XPNPEP1, RAB39A, EME1, EIF5, PPIG, ALG2, TAF9, AKT1, NUDCD1, ZC3H15, MAPKAPK2, ARL15, TRA2A, PCID2, LIN28B, HAUS8, KDM6A, RPL24, CORO7, SLF2, PRKACA, EXOSC9, TSR3, FAM76A, RAB29, HMMR, TM9SF3, NUP160, LYAR, NOP10, MRE11, APTX, ZNF227, BOD1L1, UTP14C, NOLC1, PLPP6, NOC2L, EXOSC6, AP3M1, SRRM2, BARD1, TMT1A, TAMM41, PDS5A, PRKCB, HNRNPUL2, SMARCA2, ZNF205, RRAS2, URB2, CHD5, UTP14A, SRSF10, FAM117B, MADD, ERCC5, MTF2, MYBBP1A, MT-CO2, RPS15, MPP1, POP4, POLR1C, RECQL, ZNF48, PDCD5, PDCD4, SMARCD2, CFAP54, SMARCD1, PIN1, NDUFS8, RBM34, NHP2, UIMC1, EIF2S3, ARL1, MTBP, SYMPK, EIF3L, RPS6KA5, NOP56, DNAJC9, TAF4, RRP1B, DDX46, GPX1, SFXN4, RPL7, RNMT, ABCF1, TAGLN2, MLLT6, SART3, HDGFL2, DDX47, DSN1, DDX23, ZNF101, RING1, KDM2B, TTL, ADAR, L3MBTL2, DDX27, THOC6, TMEM33, ORC1, PAF1, PHC3, MDC1, KAT5, CUX1, ZRANB3, AASDHPPT, REV1, MSL1, HERC5, L3MBTL3, AK6, DHX16, ZC3H4, CHERP, DNAJC6, TEX10, DUS2, NOS1AP, TRMT112, TSR1, PGAM5, USP22, ATP2A3, PHB2, DNMT3B, UPF2, ASCC3, WDR70, CDV3, XRCC6, CDCA5, ATG4B, POU2F1, SUPT3H, SRM, RIOK2, ASPH, CCT8, UHRF2, BCLAF1, EIF3K, SMARCC2, NAA30, ERGIC1, EZH2, ADNP, NOL9, CWC27, SUPT16H, ENSA, DDX52, XRCC4, CHLSN, ARRB2, GRK2, TP53BP1, SYDE2, MYO1B, U2SURP, PSME3IP1, TXLNA, IK, STRBP, ZMAT2, APEX1, ZNF804A, ARPIN, RTCA, BEND3, RCL1, SNRPD1, NTMT1, DHX8, SRPK1, RPS3, SIPA1L1, PISD, TAF5, RPL5, MEN1, LRRC59, TWNK, C18orf21, TAF9B, UBE2D3, SAFB, NOC4L, TXN, TBX1, EXOSC2, RNASEL, UBAP2L, MBD3, HMGB3, RPL12, TMPO, BLVRA, TSHZ3, RPL27, SF3B3, LAMA1, SMG1, NCBP2, WDR26, SELENOI, NUCLEOLIN, CLK2, ZNF384, SARNP, RPL34, DRG1, RPS19BP1, TARBP2, RPL9, RBM19, SNW1, ARHGAP19, EIF3J, MTFP1, SLC3A2, ORC3, TXNL1, UTP23, ATP5MG, RBM8A, TAX1BP1, USP4, NOL6, PTPN2, ANP32E, PEX5, CERS2, SLC25A6, TFRC, ABCD3, HSPA1A, UBE2D4, CBX3, ZFC3H1, TOP1, OTUD7B, GTF2F1, PCGF6, KPNA6, MRPS15, ZNF217, TIMMDC1, HP1BP3, E2F6, C12orf43, CCNL1, YY1, PABPN1, TEX264, SMARCA4, USP36, SF3B2, PINX1, NUFIP2, NUDT16L1, WDR12, TCERG1, NOP58, PRKX, HIRA, NKAPD1, RAB18, BRIX1, NCBP3, BCCIP, KIF22, SAP30BP, JUND, THAP11, ZNF354B, DDX42, RAB1A, CABLES1, HNRNPA3, SLC25A11, CENPB, SGF29, RBM28, RALBP1, AAGAB, GTF2F2, RNPC3, CNNM3, ZNF518A, RPL18A, RFC2, SUGP1, AKAP8, STAT1, SPATA2, MFN1, BRD7, XAB2, NIPBL, EXOSC10, AHCTF1, MTCH2, DHX15, SGK3, CC2D1B, DOCK6, KIAA0753, MLLT1, MICU2, SRP72, TASOR, BMS1, SLC25A17, ZRANB2, PTDSS1, MTA2, RAB14, ATP5MF, WDR62, SCAF11, RPL13A, SENP3, BRD9, UBE2L3, RAB6B, JPT1, CHD6, CCDC71L, LARP7, PAK1, GTF3C3, RPL8, USP7, UTP25, KAT6B, CHAMP1, NPM3, PCNP, DIDO1, NPM1, ABT1, SRRM1, RPAP3, IPO7, CSNK2A2, DYNC2I1, RSBN1, KPNB1, CMPK1, HCFC1, HNRNPF, RAB33B, ARF1, PRPF3, PPP2CA, HMG20A, STEEP1, RGPD5, ZNF391, STRAP, UBE2M, KIF23, NUP205, SET, MCM2, LAS1L, TRO, RPS8, VPS50, SLC25A13, TBCK, EHMT2, RNF20, WASHC5, TCOF1, POGK, PDCD11, PRPF38B, RAB8A, NACC1, SRSF12, DNTTIP2, ATP5F1B, SLC25A5, NUMA1, KIF4A, NOP14, RPA1, SMARCA1, UBE3C, BUD13, SOS2, DHX9, PAK1IP1, MICALL2, RRP12, SRSF11, PRPF40A, AVEN, RPA3, GTF3C5, MRPL44, SNRNP200, IGBP1, RBMX2, RPL30, PWP2, NACA, MPHOSPH10, RPP38, FLYWCH1, ZKSCAN2, SMARCA5, MAST3, GEN1, SENP6, SSRP1, CDYL, AP1G2, SURF6, BCL7B, LBR, ZC3H8, TXLNG, EHHADH, CMAS, COPS2, RACK1, STMN1, PPP2R2D, RPL7A, TASOR2, DPF1, DKC1, THRAP3, ZMYND8, MOV10, CDC16, HELLS, HNRNPD, SPDL1, SRSF7, TBC1D17, TTC3, THOC1, RPL3, TTF1, MKI67, SMARCC1, UBN2, DPF2, ERP44, BIRC6, RBL1, WDR41, KRI1, NOL8, CCNL2, RBBP8, DCLRE1B, CFDP1, RAB35, FAM50A, SUGP2, SRSF4, SGO1, LANCL2, MED23, SIX4, TUBA8, LCOR, ZMYM1, SLC25A10, DERL2, DNAJB6, PQBP1, HARS1, BPTF, LYPLA2, XRN2, KPNA2, MCU, HDGF, TBL3, SF3B1, SNCA, CSTF2, RBM25, ESF1, SPAG5, RAB10, DMAP1, G3BP1, CETN2, EIF2AK2, CSNK2B, GPHRA, EI24, HNRNPAB, PHF20L1, CWF19L2, AP4S1, ELAC2, LARP1B, SMCHD1, VRK2, H1-10, RRP7A, NKRF, ATF2, ZNF286A, TRIP12, DNAJC17, SIN3B, DOCK4, CDK12, POLR3F, ARF4, KPNA3, SNRPD3, PDCD7, SOAT1, MAST2, NOC3L, MED19, SRSF6, SENP7, LTV1, ARID2, NSD2, CCDC9, RNF40, URB1, SNRPB, HNRNPA2B1, CECR2, FERMT2, DHX35, POLR1E, COPZ1, RAB6A, SLC25A30, ANP32B, SNRPD2, RPL18, RFC1, EIF3M, CNDP2, SKP2, MOB1B, YAP1, PHC1, NOL10, REXO4, ALG5, EIF4E2, CLCN5, WDHD1, DHX38, UTP20, NMT1, FTSJ3, WIZ, DBF4, UBE4B, SAMM50, SLX4IP, CHD1L, HBS1L, FBL, RAB4B, SFSWAP, ICMT, GPATCH1, SPECC1L, RPS3A, HNRNPA1, WDR5, BLM, CDCA8, CXXC1, DRG2, COQ5, ZNF622, CNTRL, DHCR7, CALM1, HNRNPU, KLC2, SPNS1, HNRNPK, CLNS1A, GPATCH4, RRP1, NELFE, CKAP4, ZBTB10, TADA1, PPP2R5E, PCMT1, EEF1E1, AP3M2, PPIL2, RBM17, GCAT, POLR1G, PPP6R3, TRMT11, GABPB1, RBBP7, RPN1, SENP5, ATG2B, KIF3A, ASCC1, CLPTM1L, VDAC2, HDAC8, BRAP, ATPAF2, RAB12, MIB1, SSR3, XPO1, BICRA, RAN, SUB1, WARS1, AKAP8L, IPO9, EIF2A, TAF6, XPC, DDX54, ZNF281, SRFBP1, SLC25A22, ZSCAN25, PPHLN1, DDX10, MYSM1, COIL, MAZ, GPX4, SCAF1, XIAP, UBA3, SCMH1, ARK2N, ILF2, STAG2, ZNF598, STT3A, TFDP1, PBK, DEPDC7, STK10, HSD17B11, TPTE2, KIF4B, TTC14, STAU2, ZNF292, SAMD1, CFAP20, UBTF, MRPS24, TMEM38B, SRSF9, DDX39A, ATAD5, GTF2I, CBX1, CBX2, CACUL1, CEP290, SUPT7L, PUS7, RPS6KA2, TERF2, VAMP7, GTF2B, RAB3C, STAU1, CSNK1A1, DNAJC16, GMEB1, MYO1C, ZGRF1, ORC2, NASP, GEMIN4, SBNO1, MASTL, ZNF770, WRNIP1, RPS15A, ALDH18A1, TOMM22, UBAP2, XPOT, PHF21A, GLYR1, TMEM11, SPCS3, PRP4K, HMGB1, VBP1, KIF21B, ACAT2, RPS9, OTUD3, DDX31, API5, TERF2IP, ATXN1L, CEBPZ, GATAD1, HASPIN, ZNF830, SAFB2, RAB5C, GAR1, GTF2H4, NUDT5, XRCC5, UBN1, NVL, SNCB, EIF2S2, PHF2, TBL1XR1, RAD18, PGM2, ZC3H6, DNTTIP1, NCBP1, TOX4, FBLL1, AATF, NAP1L4, MED15, ERCC6, PRKACB, RPL4, BACC1, DIMT1, PARN, ZNF638, NSA2, DYNLL1, RPL10A, NAP1L1, HCFC2, MORC4, KNOP1, RFC5, PPP1CA, SMNDC1, ZNF322, BCL11A, MED17, EPC1, RBBP4, PHC2, SLX9, NRDE2, PNKP, RAB4A, RHOA, MPHOSPH8, TLK1, NOP2, PIAS1, DDX21, HDAC2, TGS1, KMT2A, RPL21, RHOC, EMG1, BAZ1B, KSR1, CDC5L, GTF3C4, RAB2A, TMEM115, CENPT, SH3GL1, TAF6L, CASC3, CHD4, FASTKD2, YY1AP1, LAMTOR1, RPL15, CSTF2T, PDS5B, PRKDC, DNAJC13, PPWD1, POP1, KMT2E, GPR180, SPAG7, ATF7IP, YEATS2, MUS81, C1QBP, RPL6, ERCC3, SART1, RAB9A, MRPL33, RPS14, DGKZ, RPS2, PSME3, CTR9, TTN, ZC3H13, DDX50, RPS24, PSIP1, COQ8A, ZNF777, ZBED4, RPL22, OPA3, PALB2, IPO8, ZNF445, NAT10, UBE2D2, ASF1B, DAXX, WDR3, HMGB2, ATP8A1, TPX2, PBRM1, ILKAP, CDCA2, ERICH1, ACTL6A, PABPC1, NAA35, LYPLAL1, PGRMC2, MIDEAS, SBNO2, EZH1, FRG1, CPSF2, WDR36, CHD3, DDX18, NAT14, ZFP91, GLO1, SF3A3, MTCL2, INCENP, BRD2, PNN, FARS2, DHX37, AP3D1, ZBTB12, RPS6, CIP2A, EXOC5, RAB7A, TRIM28, WAPL, PRKCA, COPB1, POLR2L, ISY1, EIF1AX, ANAPC16, RPS16, GEMIN2, RPL35A, WDR48, NUP85, ING3, PDE4DIP, CYP20A1, STAG1, NIFK, HMGXB4, SNRPF, SLC25A4, ZNF362, PABPC4, CLK3, SUZ12, MAP4, RPL14, RRP15, MGA, MED13, ZNF512B, GABPA, PABPC1L, SNRNP48, USP42, CMTR1, NKTR, KPNA4, MAP2K4, CSNK2A1, MBD2, MIS18A, RSL1D1, ZNF318, DHX57, PRPF40B, ZNF112, SMARCD3, NSMCE3, LTN1, ZNF148, CENPU, MAGOHB, TMEM177, RECQL5, IGHMBP2, RIF1, PPP1CB, USP48, UBR5, EIF3CL, PPP1CC, QKI, FIP1L1
Column: NIHMS979612-supplement-8.xlsx-Tab_5_TbID_-bio_nuclear_prote-Gene_Name

Genes (357): TRIT1, RBM27, UBA3, IDE, CLYBL, GRIPAP1, TBC1D2B, C1QBP, PYCR2, NASP, ECSIT, TRAPPC14, AFG1L, SDHA, ARL2, OGDH, TPR, MRPL22, TNRC6B, NUDT16L1, NSUN3, COQ3, TMEM115, DLG5, MRPL19, SCAPER, SUPT7L, TFAM, MRPS16, DHTKD1, TWNK, PITRM1, CLUH, PRMT7, NAA50, FLNA, DDX28, MRPL9, SSBP1, ACAD9, PTPMT1, SHMT2, ALAS1, TAF4, ALDH6A1, MRPS35, CCT8, MTG2, CORO7, SHMT1, UBN1, PDPR, MRPL44, EPC1, AK4, PRDX3, NDUFAF4, DOCK11, ME2, PMPCB, HSPE1-MOB4, ERAL1, FLNC, MRPL11, LRPPRC, GMEB2, PNPLA8, NDUFS7, MRPL43, PDP2, GADD45GIP1, ANK2, RPUSD4, RFLNB, PDK3, ISCU, VWA8, CDC7, MRPL50, NDUFAF2, LETM1, ABHD11, GORASP2, CCDC61, NDUFA5, MRPS6, SNAP29, RBFA, COQ8B, NDUFS8, DECR1, MRPL58, DBT, MRPL24, MRPS18B, QRSL1, ECH1, EIF5, PCM1, NFS1, FASTKD1, TIMM44, STMN1, MRPL55, PDK2, ATP5PD, SLC30A9, PNPT1, NDUFA6, DAP3, MRPL20, TRMT61B, NDUFA12, DLST, SIRT1, GFM1, ELAC2, FDX1, TANGO6, TTC1, HIBCH, AK3, WARS2, MRPL12, MRPL1, OXSM, TRMT11, MRPL28, STRN3, PDK1, MRPS31, GLS, ALDH1L2, ZBTB21, COX7A2L, ITPRID2, CLPX, NDUFAF5, MRPS7, PDP1, NUFIP2, MRPL40, ETFA, FECH, FASTKD5, MMAB, SYNRG, ABCB10, MOCS1, RPA1, IARS2, RBMS1, SIRT2, MRPS10, METTL15, PREPL, MRM3, SCAF11, GLUD1, ZBTB33, COX5B, NDUFV2, MRPL38, MRPS17, SDCBP, CALD1, C8orf82, PDLIM1, ACO2, SUCLA2, ABCB7, MRPS15, MRPL15, SUPV3L1, MRPL41, MTPAP, WWOX, LARS2, MRPS9, UQCRB, MRPL4, ACSS1, ADD3, ATG2A, THADA, POLG, GRPEL1, QTRT2, PPA2, BCS1L, ARFGEF1, MRPL45, MRPS26, MTIF2, MRPL21, HSD17B10, NDUFS3, ARID3B, HADH, XRN1, MRPS22, GTPBP10, IBA57, MYO19, ZC3H4, NCK1, ATPAF1, MRPS34, MRPS23, LIMD1, TRIP11, OXA1L, MRPL3, WIZ, KDM1B, HARS2, PDE12, MRPS24, SKA3, ZMYND8, NEURL4, ADO, LYPLAL1, LYRM7, MRPS2, DLAT, GCDH, PLIN3, REPS1, HINT2, NNT, PTCD3, ATP5IF1, AHNAK2, NDUFB3, OXCT1, SUPT20H, ESS2, AHNAK, NDUFS2, NDUFV3, HAUS2, MGME1, NUDT5, MRPL48, MIB1, ACAD10, RPA2, ACOT9, VARS2, NDUFA9, NDUFA2, AASS, GLRX5, NOA1, ATP5F1B, DVL2, AFG3L2, ERAP1, FLAD1, ACSF2, XPO6, TEFM, COX5A, USP28, GMEB1, KGD4, MTNAP1, GTPBP3, MRPL23, ZNF318, MRPS25, RTN4IP1, CCDC138, ACOT1, CSNK1G2, TRMT2B, DNAJA3, KIF7, ACOT2, NDUFS6, TRMT1, ALKBH1, BRAP, MGA, FASTKD2, ATP5MF-PTCD1, CAMSAP2, CLPP, NDUFAF1, CDK5RAP1, PSME3IP1, UBE2D1, PDHX, TACO1, HAUS6, ZZZ3, ACADM, HSPA9, TST, HSPE1, EARS2, SARNP, DOCK9, HERC2, TRMT10C, MRS2, NADK2, NIPSNAP1, PYCR1, CDCA3, SDHB, TP53BP1, MTERF4, MRPS28, CD2AP, MRPL10, MRPL27, MRPS27, POLG2, CS, MRPL18, PGS1, NSUN5, NME4, GATD3, ECI2, GUF1, MAVS, SPG7, MRPL17, TFB2M, COX4I1, ATPAF2, PGRMC2, SHC1, MTHFD2, CARS2, MRPL2, ZYX, NIPSNAP2, POLDIP2, ANKRD17, HSDL2, ECHS1, GRSF1, THNSL1, ABHD18, TOX4, SUCLG2, GPT2, MRPL46, PTCD2, MRPL47, MDH2, ABHD10, YEATS2
Column: NIHMS979612-supplement-9.xlsx-Tab_1_BioID_mito_matrix_proteo-Gene_Name

Genes (308): NDUFA6, GET1, NDUFS8, MRPS24, MRPL33, FDX1, TIMM44, FNBP4, MRPS35, MMAB, BCKDHA, CORO7, SPG11, PYCR1, MRPS28, AAK1, UQCRB, MRPL58, LETM1, LRWD1, CECR2, NDUFS2, SDHB, GATD3, TMEM115, NDUFAF2, ETFA, MICOS13, IPO4, CCNC, ATP5PD, MRPS18B, FASTKD5, GRSF1, MOCS1, HNRNPL, COX11, EPC1, PDK1, NDUFV2, NDUFS6, MTIF2, PDK2, KGD4, ZZEF1, SRSF7, MTRF1, TBL1X, ALDH6A1, MRPS23, GLUD1, COX5A, SHMT2, MRPS2, MRPL19, PDHX, TRIM27, ARF1, NDUFS1, ATG4B, ALDH1L2, BCORL1, PUS1, NDUFAF4, MRPL28, SLC25A15, EIF3H, SAFB, RBFA, ZNHIT6, PIKFYVE, FASTKD2, MTERF4, MRPL40, PREPL, NARS2, DHCR24, MAP1A, MIS18A, BACC1, TGFBRAP1, TRMT61B, MRPL12, SLC30A9, FECH, AP3M1, MRPL43, XAB2, NEFH, COX5B, CBR4, DECR1, NADK2, LYRM7, C1QBP, COX4I1, PTCD3, NDUFS3, MRPS7, MRPS27, EIF2AK2, PRMT1, RNASEL, COQ3, MRPS30, OSGEPL1, MRPL47, APBB1, NOA1, ORC4, BUB1B, GTPBP10, SLC25A33, DAP3, LRPPRC, SUPV3L1, ZFR, TRIT1, TMT1A, TEFM, MRPS14, BRCA2, TFAM, PDK3, TRMT10C, PDSS1, PPP1CB, VPS13A, NIFK, IARS2, WDR6, NDUFB3, TWNK, GLS, MRPS16, GADD45GIP1, SUCLA2, ASCC1, DBT, MTHFD1L, DLD, MYO19, NDUFS7, POLR2L, RBM12B, CDCA3, HEATR1, DUS2, MRPL46, PDXDC1, TRAP1, MRPL50, MRPS26, HSPA9, FYCO1, ACOT1, STMN1, MTR, TSLIG3A, POLG, WWP2, MRPL55, ATPAF1, SLC5A6, COX7A2L, NSUN3, TRMT11, PCGF6, DOCK11, MRPL45, MRPL21, CBX3, NDUFAF7, MRPS22, ABHD10, MRPS31, ARHGEF18, XRCC3, PDPR, RFK, ARL6, BCS1L, METTL15, MRPL48, KLHL11, SUPT7L, NUBP2, MRPL23, ARL1, INA, DEPDC7, HNRNPK, RBM6, KDM1B, DLST, SHTN1, ZC3H4, DOCK9, CRYBG3, UQCRFS1, CLPX, MGME1, RTRAF, ECSIT, ATPAF2, PTPMT1, SMARCD1, NDUFA9, AFG1L, ERAL1, CPT2, TMLHE, INCENP, MRPS5, THNSL1, CCZ1B, AK3, ACAD10, DHX30, NDUFB8, ABHD18, HSD17B10, CLYBL, DLAT, TRMT1, VWA8, ALDH4A1, LIN54, MRPL30, GUF1, UBE2D1, ANK2, VIM, TYMS, NDUFA10, NDUFAF5, AK4, MRS2, PNPT1, ECHDC1, WARS2, OXSM, NDUFV3, MRPS9, SRRM1, NIPSNAP1, PPA2, HNRNPH3, MYO6, POLDIP2, MRPL1, GPHRA, MSI1, MRPS25, PYCR2, TRMT2B, ZBTB11, ELAC2, PAXIP1, ANGEL2, SDHA, BCCIP, NME4, TRA2B, CDK5RAP1, EMG1, IDI1, QRSL1, MRPL41, DGKE, ALKBH1, NEFM, GFM1, MSRB2, HIGD1A, BABAM2, OXA1L, RECQL, HSPE1, ISCU, MRPL37, AASS, MPC2, PRORP, HIBCH, MTNAP1, DUSP9, ACOT2, ALAS1, ATP5MF-PTCD1, PNPLA8, MRPL44, MRPL20, NDUFA12, MRPS10, PDP1, PPT1, HSPE1-MOB4, NDUFA5, ATP5IF1, MRPS17, XPO1, MRPL24, MRPS34, ARL2, MRPL3, NEFL, HP1BP3
Column: NIHMS979612-supplement-9.xlsx-Tab_2_TurboID_mito_matrix_pro-Gene_Name

Genes (64): DDX28, ACAD9, MRPS33, NDUFA9, AGO1, TIMM50, ALDH2, CBR4, PHB1, GRPEL2, MRPL12, TP53BP2, BRMS1L, NELFB, NLRX1, ACADSB, ZFP91, MTG2, XPNPEP3, MRPL27, EIF2AK4, TRMT112, MRPL38, TMTC3, TRMT1, PPA1, WASHC5, ALDH5A1, DHTKD1, NCDN, DHRS1, AGTPBP1, TENT2, ADO, SNCA, FERMT2, PRR14L, PDP2, PIGG, INF2, PRDX3, MTHFD2, TWNK, CARS2, HNRNPLL, FLAD1, RTN4IP1, ATP5F1C, NPHP3, TOE1, IVD, PHB2, PPIF, HADH, MT-ATP8, COQ8A, SCAMP1, AASS, CPS1, ALDH18A1, POLG2, LYPLAL1, ALKBH1, GPT2
Column: NIHMS979612-supplement-9.xlsx-Tab_3_miniTurbo_mito_matrix_p-Gene_Name

Paper: PMC6126969 (part 5 of 6)
